Paper: PMC11808059
Gene lists read by software from the paper's tables and supplementary files (Rummagene). Names were converted to human gene symbols, whatever the organism studied; row order is not kept.

Column: 41598_2024_84735_MOESM1_ESM.docx-0-Symbol
Genes (42): CALD1 DDRGK1 CLASP1 VPS26B RPLP0 RANBP2 CSDE1 PLIN3 AAK1 EIF4G3 LMNB2 SMARCC1 LRCH1 EXOC7 CNKSR1 SVIL COL6A3 NLRP3 PPP1R12A KNG1 EIF4ENIF1 XAF1 SNW1 LIMA1 YBX1 ALDH9A1 DBNL MAPK1 PAH TFIP11 WBP4 PRKCI NLRC3 SRRT MCM3 CCDC86 TCF12 SMTN XRN2 RNF20 DAB2 UCKL1
